Paper: PMC4853542
Gene lists read by software from the paper's tables and supplementary files (Rummagene). Names were converted to human gene symbols, whatever the organism studied; row order is not kept.

Column: jmedgenet-2015-103469.nxml--Gene
Caption: identified (table 1) with a total of 13 novel variants detected in this study (**table 2**)  In silico analysis of novel mutationsB9D1CC2D2ACEP290INVSMKS1NEK8NPHP3PKHD1TCTN2TMEM67
Genes (10): B9D1, CC2D2A, CEP290, INVS, MKS1, NEK8, NPHP3, PKHD1, TCTN2, TMEM67
